Paper: PMC10610737
Source: Rummagene, which extracts columns of genes from supplementary tables. Genes are given as human symbols even where the study used another organism, and not in the table's order.

Column: toxics-11-00839.nxml--Gene
Caption: the molecular expression of APAF1 (2.66-fold), BNIP3 (2.08-fold) and AKT1 (2.42-fold), compared to vehicle (**Table 2**)  Gene expression of cell-death-related molecular biomarkers in EA.hy926 cells treated with ipconazole at 20 and 50 µM or DMSO (0.1%) as a carrier control20 µMFold ChangeBAXBCL2APAF1BNIP3CASP3AKT1P53
Genes (12): AKT1, APAF1, BAX, BCL2, BNIP3, CASP1, CASP3, GAPDH, IL6, NLRP3, SOD1, TP53
